Gene lists read by software from the paper's tables and supplementary files (Rummagene). Names were converted to human gene symbols, whatever the organism studied; row order is not kept.

Genes (14): HAT1, FEN1, RAD18, POLR1A, XPC, DKC1, MED18, VANGL1, ABCC8, POLR1F, POLR1B, POLR3D, POLR1E, UTP3
Column: gkt938.pdf-5-Unnamed_0

Paper: PMC3919619
